Paper: PMC9499866
Source: Rummagene, which extracts columns of genes from supplementary tables. Genes are given as human symbols even where the study used another organism, and not in the table's order.

Column: 41591_2022_1957_MOESM3_ESM.xlsx-ST4-Unnamed_10
Caption: similar to the GBD approach, which estimates the disease burden attributable to modifiable risk factors**1**  Supplementary Tables 1−16
Genes (749): CYP21A2, CTRC, TSHZ3, GRID2IP, STKLD1, RSPO3, PSMG1, BRD2, RALY, PURG, SPICE1, NR2F1, TNRC6B, CUX1, TAPBP, TM4SF4, GATA3, GOLGA8M, MUC5B, CNGA4, REL, GIPR, KCNJ2, VEZT, PLEKHO1, PNPLA2, SIGLEC11, SALL1, SENP6, IL19, CELSR2, BNC2, NT5C1B, RMI2, HCN4, MS4A6A, EBF1, RNF144A, GNPDA2, MYC, PHOSPHO1, UBE2E2, RET, ANO7, MAP2K6, SLC30A8, WDR12, MICB, EBF2, TBX5, IL33R, KRT6A, H3-7, LRATD2, AKAP13, FERMT2, ARID1A, LY86, C6orf47, NUS1, FGA, RREB1, CPVL, H2AC12, FOXL1, HLA-DMB, ANKRD55, MAP2K5, ALKAL2, RIPK4, HLA-DOA, CITED2, IRS1, GPX1, KCTD16, SPRY2, ZBED3, SLCO2B1, LRRC34, ZC3HC1, ERICH4, HDAC9, KCNU1, LAMA5, KIF3A, TRPM8, GJA1, RTL1, SH2B3, PHF1, NOS3, LRBA, EPHA3, ST3GAL4, OTULINL, NUP50, CHRNA3, OR5V1, SLC22A1, RP1, RORA, CLPTM1L, NTN4, EML2, NRG1, PRR16, ICE1, SPATA2, SLC17A2, GRK5, VPS11, ZC3H11B, BTN3A2, MAD2L1, CPNE4, ELN, STN1, MAP2K7, NKAPL, PTPN22, PMVK, ATP5F1E, PKD2L1, ADAMTS16, KL, NEK10, TSC22D2, MAF, IL2RA, CDH13, ABCG8, CTAGE1, PRRC2A, TP53, HNF4A, UBE3C, MACF1, MRPS30, BRWD1, DGAT1, RPL3L, MIPOL1, HLA-DPA1, HLX, SOX5, RCCD1, ZNF322, HMG20A, KCNN3, ALDH1A2, NEDD1, LPA, EEFSEC, ABCG2, CCNI2, ADAMTS9, IL4R, INPP5B, ETAA1, SULT2A1, BTNL2, TTN, CACNA1H, ADH1C, TNRC18, SMUG1, SH3PXD2A, SLC2A9, MARK4, TFAP2B, IL23R, WHR1, CAND2, PLPP3, THADA, ZMIZ1, CLEC14A, CTSH, ATXN1, TYRO3, HLA-G, VEGFA, SPATA2L, ARHGAP42, LITAF, NR1H3, CNTN5, TTC39B, R3HDM2, MLLT10, ABCF1, MADD, ZBTB22, GDF5, CDC123, PALMD, VARS2, ZFP36L2, GPSM1, BUD13, ATG7, DHX35, AKAP12, BIK, FUT2, UBXN2B, PRRX1, UNC5C, BATF3, ZFHX3, NOTCH4, TRIM38, HLA-DRA, HMGA2, PPARG, MEF2C, ZKSCAN8, NAT2, FGFR2, H1-6, SCRN3, HSF2, BCL11A, TERT, FAM185A, ZBTB10, MDC1, HFE, WT1, PRL, GPANK1, TSBP1, AKAP6, FES, STOML1, MCHR2, CLCN6, RBM6, MLN, ADCY3, KRT8, D2HGDH, RFLNA, STXBP6, CYP46A1, CYP20A1, MLXIPL, PIK3CG, EMSY, LIF, TRAF3, HAND2, SLC9B1, SP8, HLA-DOB, ZFHX4, H1-5, AXL, MGST3, TOX3, ABHD2, OR2B2, DIP2B, WDR36, SLC17A1, ZKSCAN4, FAF1, RPLP1, ANGPTL4, SKIL, APOE, C6orf62, CTLA4, FCGR2A, SPC24, CEP68, SOX6, RGL3, CCHCR1, GRM4, WNT9B, RABGAP1, MED13L, CHMP2B, MAD1L1, SLC10A2, FAM241A, SMAD7, SLC24A3, TOMM40, MUC6, BACH2, GMEB2, HLA-DQB2, HLA-F, MTARC1, CETP, OLIG3, SEMA6D, SNX5, SHROOM3, LPP, APOB, SPDL1, ADCY1, MTAP, TRMO, MUC21, BET1L, MUC5AC, PDILT, POU5F1B, COL4A1, SLC2A2, TNFAIP3, SUOX, FGF5, NOTCH2, ARNT2, LMTK2, FRMD8, CENPW, ZNF165, GRB10, SLC22A3, PABPC4, MARCHF8, SLC26A3, VGLL2, IL12B, DDR1, SKIC2, HSPA1L, TRAF3IP2, MOG, KCNK5, N4BP2L1, NKX2-3, ST6GAL1, MFGE8, ADAMTS8, PRDM16, TRIB1, HAS3, TSLP, GPR35, MAP3K1, SPATA33, H1-3, ELMO1, NOS2, DSP, AP3D1, HHIPL1, SMAD9, PGBD1, TGFA, MACROH2A1, ETS2, DMPK, TACC2, IGF2BP2, ZNF229, COBLL1, ATP4A, ERCC2, NECTIN2, COLGALT2, PITX2, DNAJC1, GCKR, RIOK2, ASPM, SCARB1, MST1, SYCE1L, CLPTM1, SFTA2, TMTC2, ABO, EMB, NEUROG3, C1orf141, CRADD, NPC1, ITPR3, TYK2, ARPC2, RUNX3, DEF8, GATA6, EFEMP2, FHL5, CXADR, MAT2A, ADAM29, ABCG5, COASY, FUT6, PPFIA4, CCDC170, RAD51B, TPCN2, SLC7A10, SUGCT, TTC33, KRT75, TRIM15, MTNR1B, ZNF638, GSDMC, NRXN3, ZKSCAN3, CALCB, MIA3, FER, CASP7, SLC39A8, NRIP1, TSPAN8, IRF1, KIAA1328, RANBP6, NCOR2, CYP7A1, E2F1, TACC3, IFI30, ASTN2, TTC29, BCAM, RGS22, IFIH1, H2BC13, BTN3A1, ABCB10, BMP1, CDK8, PNPLA3, ZNF365, EYA2, AIG1, HLA-E, PRSS16, GPX6, RNF39, CHRNA4, FOXE1, GAR1, IL13, NEURL1, CUTA, EPHX2, TCF21, EXO1, IL10, C17orf67, NFAT5, IRF8, PTHLH, COL4A2, BAG6, CCDC88B, SRGAP2, SBNO1, FANCA, TGM3, IGF2BP1, UBAC2, NT5C2, PDGFD, CCR6, MSMB, FANCL, CERS2, KRT5, IL6R, RFX6, RANBP9, H4C1, LTBR, OSR1, WFS1, DGKB, OR2J2, KCNJ11, ABCB1, POLD3, MMEL1, GGT7, FTO, OPN1SW, SLC44A2, SESN1, DRC4, HLA-DQB1, AGBL2, STARD3, PROX1, HLA-DRB5, SCGB3A2, AGT, SUGP1, NFKBIZ, SMAD3, NAB2, DCC, COLEC10, AGER, HNF4G, PCSK9, NTMT2, ADCY5, CTXND1, IL33, BTN2A2, GATA4, ZBTB38, SLC17A3, TBX3, HELZ2, CLU, GDF6, MFAP4, ANKDD1B, IRAG1, WDR11, PRKAG2, CPS1, ZNF800, PAX9, KDR, FBXO48, ACSL1, POM121L2, CTNNA3, H1-2, PBXIP1, CCND2, PATJ, KLK3, PALLD, LIPA, TNFSF12, JPH2, SGMS2, MAP2K4, HNF1B, BMP7, IRF4, SPTLC3, SLC17A4, NREP, NFKBIA, SLC24A5, PIEZO1, SSPN, KCNQ1, MYH7, CTRB2, HLA-DPB1, APOC1, PDE1C, EHBP1, ARMS2, LSP1, PLEKHA1, CAV1, ECRG4, LOXL1, FBXO46, CRTAC1, TH, ZZEF1, MAFB, FANCI, ADAMTS6, ANK1, TCF7L2, TG, ATP2A3, KRTAP5-4, ZNF155, BTN2A1, STXBP4, SLC22A4, ANXA11, ZAP70, AIRE, FOXP4, FAM241B, EDNRA, CDKAL1, SLC44A4, CFHR5, FERMT1, PARD3B, DEFA5, MRAS, AP4B1, WWP2, LDLR, ARHGEF26, FAM13A, VWA7, HNF1A, CDCA2, LRP1, DAGLB, MUC22, CBFA2T2, KLF14, SMC2, CLEC16A, C3, RHOU, EFEMP1, LYPLAL1, FAT4, ARAP1, FNDC1, FADS2, APOBEC3A, KCTD10, CFDP1, MARCHF11, ZEB2, REEP3, UBASH3A, CHEK2, AGAP5, PHACTR1, GATAD2B, CMIP, BMP2, TRIM31, ABCA1, MAGOH, PLCE1, ATM, IRX4, NME5, PSMB9, RNF186, MORF4L1, KCND3, DHX36, HHEX, CYRIA, RPL13, LPL, ESR1, RCC2, SYNGAP1, MSL2, SPINT2, STAB2, CFH, ANXA6, NUP153, FGF6, ADAMTS7, CCDC92, LIN28B, TRIOBP, NCKAP5L, IPO9, CPEB4, BTN1A1, GDF7, BCAS4, KLF4, SIPA1L3, TENT5C, TMEM273, LRFN2, ACOXL, TMEM18, CD109, C17orf58, NFKBIL1, LTA, DXO, CDKN1A, PAM, ZSCAN12, HAGH, TMEM184C, GBA1, CACHD1, TGFB2, EHMT2, DHX16, DPEP1, TSPAN2, JAZF1, FBRSL1, POU2AF3, GRAMD1B, TRIM40, MC4R, SERPINA1, SYNE1, EMC10, SMG6, NKX3-1, HLA-DQA2, ENPEP, BAG3, MICA, C6orf15, IRF2BP2, KCNJ5, CDC42, SRP14, GREB1, TYR, MRPS6, ZC3H4, PECAM1, PTPN2, SLC25A28, NPEPPS, OCA2, TNXB, CCNE1, FSHB, ZSCAN31, FN1, MYPOP, GORAB, ANKH, FLG, TMEM119, SLC25A37, WDR46, FOXP1, FLACC1, SLC45A2, CCND1, GSDMB, UGT1A8, AP1M2, KIF21B, CASZ1, IER3, TET2, ARHGDIG, GPR149

Column: 41591_2022_1957_MOESM3_ESM.xlsx-ST5-Unnamed_3
Caption: similar to the GBD approach, which estimates the disease burden attributable to modifiable risk factors**1**  Supplementary Tables 1−16
Genes (750): MED13L, FUT6, PROX1, FLACC1, HAS3, EMB, RCC2, BNC2, ZMIZ1, NOTCH2, ERICH4, MAD2L1, KCND3, FADS2, MAD1L1, PLEKHO1, MFGE8, R3HDM2, C17orf58, HSF2, MARCHF8, RALY, NEDD1, PLPP3, CDKN1A, RET, IPO9, JAZF1, NKX3-1, VPS11, IL6R, RREB1, AP3D1, ADCY3, CCND2, HLX, LYPLAL1, HAND2, SUGP1, H1-6, HNF1B, HMG20A, ZSCAN12, BCL11A, CHRNA3, MUC5B, IRAG1, PSMG1, FOXL1, FLG, EEFSEC, MARK4, KCNN3, H3-7, KCNJ2, ZFHX4, PBXIP1, DAGLB, CFHR5, SMUG1, FN1, SPC24, CTRB2, NEK10, SLC30A8, MS4A6A, CYP20A1, AXL, ABCG8, MUC5AC, EPHX2, NOS3, IL13, SIGLEC11, RFX6, RFLNA, SMAD9, ATP2A3, ATP4A, ADAMTS6, ADH1C, LIF, KL, ALDH1A2, ATG7, PDILT, EXO1, ZNF365, MAP2K7, H1-3, DGKB, LPL, CTRC, UBASH3A, ANKDD1B, PRR16, FER, ELMO1, PTPN2, TM4SF4, TNFSF12, PLEKHA1, GRM4, PECAM1, H2BC13, SMAD7, GATA6, COBLL1, SLC22A3, ZNF165, ABCG5, SLC45A2, CHMP2B, MAFB, KIF21B, N4BP2L1, RPLP1, KCNK5, CENPW, MORF4L1, ZZEF1, ST6GAL1, PITX2, COL4A1, SALL1, ANKRD55, PSMB9, APOE, SLC25A37, FAM241A, CELSR2, AGT, FBXO46, IL4R, PTHLH, MAP2K6, MAT2A, BAG6, NEUROG3, BAG3, CETP, GREB1, MSMB, UBXN2B, C17orf67, KLK3, FCGR2A, IL10, ZFHX3, CMIP, FNDC1, LPP, PRKAG2, MC4R, ZFP36L2, SLC39A8, APOB, RBM6, MEF2C, PALLD, WNT9B, MUC21, NR1H3, SNX5, TRIOBP, H1-5, ETS2, KLF14, RIPK4, BMP1, C6orf62, TH, TGFA, COLGALT2, SLC10A2, NRXN3, CLPTM1L, BTN2A2, ADAMTS7, CTLA4, LRFN2, FANCA, WDR12, AGBL2, AKAP6, SKIL, TMTC2, MRPS30, ECRG4, STN1, AGER, HLA-E, TRPM8, SOX5, TGM3, GPX1, TBX3, SLC2A2, CLCN6, COASY, ALKAL2, DEF8, TRIM40, PLCE1, IGF2BP1, RANBP9, TMEM18, RNF186, BCAM, ARHGEF26, SPATA2, MICA, THADA, BIK, FAF1, CYRIA, BTN3A2, IL23R, TYR, TSPAN8, SHROOM3, SYNE1, FGF5, POU2AF3, ZNF800, FANCI, SPINT2, CAV1, SYCE1L, ABCB10, RHOU, CRTAC1, IRX4, HCN4, PAM, H4C1, ZEB2, MADD, ZNF322, HDAC9, SESN1, MOG, SPATA2L, TNXB, ELN, ADAMTS9, TAPBP, NFKBIL1, WHR1, SPICE1, IL12B, RNF144A, STKLD1, RPL3L, PRL, ASPM, HNF4G, FBRSL1, RMI2, TSHZ3, BTN3A1, SYNGAP1, KCNJ11, PGBD1, IRF4, WDR11, ARAP1, ZBTB22, MUC6, GSDMC, ABCA1, GRAMD1B, LRP1, ABO, TTC33, LITAF, SLC7A10, EMSY, CEP68, CFDP1, PIEZO1, FGA, CCHCR1, EBF2, INPP5B, LAMA5, SH3PXD2A, LTBR, LIN28B, GNPDA2, PPARG, MSL2, MDC1, ARHGDIG, MICB, CACHD1, TSC22D2, WDR36, NPEPPS, SLC17A4, GPSM1, ESR1, BTN1A1, TTC39B, CTXND1, MRAS, SCGB3A2, IRF1, LPA, WT1, SGMS2, SUGCT, SLC24A5, LRBA, MCHR2, NFAT5, TACC3, FUT2, COL4A2, DNAJC1, CITED2, REL, MARCHF11, ADAMTS8, ABCG2, MMEL1, HLA-DPB1, PURG, MTARC1, VWA7, ARNT2, PRRC2A, RP1, ASTN2, ZKSCAN3, TRAF3IP2, H2AC12, GPR35, STOML1, TRIM38, ST3GAL4, GORAB, OR2B2, CUX1, NME5, HHIPL1, NCKAP5L, FERMT1, LMTK2, CNTN5, TRAF3, BTN2A1, ATXN1, PDGFD, DRC4, PHF1, NECTIN2, PDE1C, NR2F1, ICE1, DHX36, LY86, FRMD8, IRF8, PALMD, GMEB2, BTNL2, MLLT10, SLC17A2, IFIH1, CHEK2, D2HGDH, HLA-G, SMC2, NAB2, HLA-DQB1, GPX6, RPL13, SRP14, CLEC14A, NTMT2, TMEM119, AKAP12, RTL1, GPR149, TCF21, IL2RA, REEP3, ANK1, WWP2, BRWD1, RNF39, KDR, DXO, VGLL2, RUNX3, ZAP70, SIPA1L3, MYC, SLC44A2, CHRNA4, LIPA, GATA4, CTAGE1, ARMS2, C6orf15, HLA-DMB, GIPR, PIK3CG, TRIM15, ABCB1, OR2J2, MYH7, CCDC170, NFKBIA, EPHA3, AIG1, NRIP1, SLC2A9, ARHGAP42, CCDC92, NUS1, HLA-DRA, OSR1, CALCB, CAND2, CTSH, DEFA5, LDLR, GSDMB, PRDM16, ATM, ZBED3, PKD2L1, CLPTM1, NAT2, KCNQ1, IRF2BP2, SEMA6D, IL19, SERPINA1, ANGPTL4, KCNJ5, PCSK9, SLC24A3, FGF6, CDKAL1, TERT, HHEX, CASZ1, BMP7, MTNR1B, EBF1, MLXIPL, SLC22A1, SPRY2, LRATD2, NCOR2, GOLGA8M, TACC2, KCTD16, ETAA1, FERMT2, LTA, EMC10, SLC9B1, PHOSPHO1, CLU, SLC25A28, ZC3H11B, AIRE, MACROH2A1, BACH2, FHL5, SP8, HELZ2, PMVK, HLA-DRB5, SLC22A4, MAP2K4, ABCF1, IRS1, GDF7, TRMO, PATJ, ANO7, STAB2, SPTLC3, CDC42, WDR46, FES, CYP46A1, STXBP6, FOXP4, HMGA2, SRGAP2, ANXA6, POM121L2, NKX2-3, VEZT, KRT6A, ENPEP, C6orf47, NPC1, KRT5, OCA2, TPCN2, ZSCAN31, EDNRA, FANCL, KRT8, DMPK, MFAP4, CCND1, ATP5F1E, GATAD2B, ADAM29, POLD3, HLA-DPA1, LSP1, KRT75, CASP7, APOC1, ITPR3, KIF3A, GPANK1, C3, TGFB2, PTPN22, ARID1A, POU5F1B, EFEMP2, MRPS6, SULT2A1, ARPC2, SBNO1, MAP3K1, MIA3, TRIM31, NOS2, GAR1, CPVL, MLN, HNF1A, CCR6, FGFR2, NUP50, ERCC2, GDF6, CPEB4, DPEP1, DDR1, GRK5, MAGOH, ACOXL, HNF4A, UGT1A8, DIP2B, NT5C2, DGAT1, SLCO2B1, SKIC2, FAT4, IER3, TSLP, ADAMTS16, RIOK2, LOXL1, CDK8, CYP21A2, MGST3, HSPA1L, SSPN, TRIB1, MTAP, FAM241B, SMG6, TENT5C, NOTCH4, BET1L, FAM185A, HFE, TTC29, GRID2IP, RCCD1, NTN4, UBE2E2, PNPLA3, TOMM40, SCRN3, BRD2, OLIG3, NREP, CUTA, RABGAP1, TNFAIP3, TMEM273, GGT7, NUP153, CCNE1, TNRC6B, ANXA11, UBE3C, VEGFA, AKAP13, COLEC10, CCNI2, DCC, FOXP1, AGAP5, ZC3HC1, FAM13A, TYRO3, TSBP1, MAP2K5, HLA-DQA2, ADCY5, SENP6, TNRC18, CERS2, BMP2, KIAA1328, EHBP1, IL33, ZKSCAN8, SLC17A3, HLA-F, RANBP6, AP1M2, FSHB, BCAS4, FTO, MST1, MAF, DHX16, OR5V1, HLA-DOB, RORA, E2F1, TOX3, PNPLA2, VARS2, SOX6, SMAD3, CACNA1H, UBAC2, KRTAP5-4, GDF5, CDC123, HLA-DQB2, PHACTR1, ZC3H4, MACF1, WFS1, ZBTB38, STARD3, MUC22, GRB10, RGS22, AP4B1, CDH13, TET2, PRSS16, LRRC34, CFH, APOBEC3A, TP53, RGL3, ZNF638, IL33R, ZNF229, IGF2BP2, SPDL1, C1orf141, MIPOL1, TTN, ACSL1, BUD13, CBFA2T2, CNGA4, MYPOP, ANKH, CDCA2, RSPO3, TFAP2B, SLC17A1, CPNE4, TCF7L2, PRRX1, ALDH2, CYP7A1, SUOX, GATA3, KLF4, EHMT2, KCNU1, FOXE1, CLEC16A, SPATA33, TMEM184C, ADCY1, TG, NEURL1, PAX9, GCKR, NKAPL, SH2B3, DHX35, TBX5, KCTD10, EFEMP1, ABHD2, FBXO48, OPN1SW, EML2, JPH2, HAGH, CRADD, PARD3B, EYA2, CD109, TYK2, SFTA2, NRG1, H1-2, NT5C1B, NFKBIZ, CPS1, UNC5C, GJA1, CTNNA3, TSPAN2, CCDC88B, ZKSCAN4, DSP, RAD51B, SLC26A3, CXADR, PPFIA4, GBA1, ZBTB10, SLC44A4, ZNF155, HLA-DOA, PABPC4, BATF3, IFI30, SCARB1, OTULINL, STXBP4

Column: 41591_2022_1957_MOESM3_ESM.xlsx-ST6-Unnamed_3
Caption: similar to the GBD approach, which estimates the disease burden attributable to modifiable risk factors**1**  Supplementary Tables 1−16
Genes (842): CFH, DHX16, MC4R, PPM1G, SLC24A5, SPATA31H1, CPEB4, SLC22A4, APOBEC3A, BTNL2, PIK3CG, FN1, SUOX, SMUG1, MAP2K4, GCKR, ZKSCAN4, COL17A1, OR2B2, ADCY3, HMGA2, LTA, HELZ2, SLC10A2, CTSH, EHMT2, NEUROG3, DGAT1, SMG6, ABCB1, NUS1, KLF4, AKAP13, ZC3H11B, IER3, EYA2, MEF2C, ZBTB22, SLC25A37, MADD, CYP21A2, ABCC8, PITX2, NCKAP5L, CFDP1, KPNA2, SKIC2, CHEK2, PGBD1, MTAP, TSPAN8, FANCA, HCN4, KCNQ1, AIG1, IRF2BP2, PDILT, PNPLA3, KIF21B, IRF8, VPS11, CASZ1, CHRNA4, ADAMTS8, IRAG1, CEP68, TMEM18, REEP3, UQCC1, COLGALT2, RP1, ZNF225, NOTCH4, FGF6, ADCY5, MARCHF11, NFAT5, MRPS6, PTPN22, CYP20A1, SLC2A9, WDR36, KCTD10, NKAPL, ZNF365, SKIL, UBE3B, IL33R, HLA-DRA, SGMS2, STN1, FGF5, SLC2A4RG, CLEC14A, WHR1, FGFR2, BNC2, D2HGDH, SLC25A28, MAP3K1, KCNK5, GPX6, ZSCAN31, SCAND3, C6orf15, SLC17A2, HHIPL1, SHROOM3, BTN2A1, SPDL1, CTAGE1, MED24, SLCO2B1, HLA-DPA1, TTC39B, NR1H3, ETAA1, PIEZO1, ADH1C, NRG1, RCC2, FES, ATP4A, SEMA6D, CYP7A1, POM121L2, EBF2, FOXP1, MARK4, IFIH1, ADAM29, VEZT, ADAMTS7, PLPP3, SFTA2, PRDM16, RUNX3, SLC30A8, FTO, CDK8, H1-2, PPARG, CCND2, PHACTR1, GPR35, LTBR, WWP2, EMC10, WT1, CTXND1, EPHX2, SULT2A1, ZFP57, PATJ, NECTIN2, LRFN2, RSBN1, APOC1, CBLC, EXO1, NTMT2, LAMA5, MTNR1B, COL11A2, PLEKHA1, MMAB, BATF3, SESN1, HLA-DOB, BRWD1, LPL, COL4A1, NCAN, FRMD8, ZNF322, NUP50, ARHGAP42, TSBP1, ZBTB38, ASTN2, C17orf58, ADAMTS6, FERMT2, FLG, POU5F1B, FOXE1, TSLP, NFKBIA, RANBP9, SPINK1, MRPS30, BRD2, PPP1R18, ANKRD55, SPINT2, IGF2BP2, MACF1, SMAD9, CCDC170, ATP2A3, LOXL1, ST3GAL4, SNX5, DYNC2LI1, SRGAP2, TTC29, MUC22, TG, RETREG3, ZMIZ1, RIOK2, KCNN3, BCAS4, MYH14, LITAF, PLCE1, STKLD1, C6orf47, KDR, DRC4, NPEPPS, SLC26A3, EBF1, SMARCA4, PURG, AGBL2, LY86, MEIOSIN, SCARB1, PRSS16, MAGOH, TNFAIP3, TRAF3, UBXN2B, ERCC2, ZNF165, CRTAC1, CD109, PAX9, SSPN, PECAM1, KRT75, UBAC2, RTL1, ZKSCAN8, BTN2A2, ADCY1, EEFSEC, ZKSCAN3, RFLNA, MST1, HNF1A, SYCE1L, ZBED3, RGS22, BSN, TGFB2, FAM241B, PTHLH, GDF5, TYRO3, CCDC88B, RPL13, HLA-DOA, NRIP1, STXBP4, IL33, NT5C2, BET1L, HLA-F, PLEKHO1, TYK2, ARMS2, KRT6A, RPL3L, SIX5, WNT4, CDCA2, PRRC2A, LYPLAL1, LIPA, POU5F1, CAV1, MAD2L1, NR2F1, CDKN1A, TRIM38, GDF7, TERT, IFI30, PDE1C, IRS1, SLC17A4, CUX1, TRIM40, R3HDM2, FUT2, CCR6, AIRE, PAM, TNRC18, SH2B3, IRX4, PCSK9, SERPINA1, RGL3, CERS2, CMIP, BMP8A, NKX3-1, AP3D1, GSDMA, OCA2, SRP14, PALMD, GPSM1, ARID1A, KCNJ11, PLEKHA3, SMAD3, TCF7L2, SPTLC3, SLC7A10, CLCN6, TRIM15, RFX6, ANO7, WFS1, HLA-DQB2, MAFB, GREB1, LSP1, NAB2, PRKAG2, DSP, NFKBIL1, BMP1, RPLP1, TAPBP, H2BC13, CNTN5, NCOR2, UGT1A8, UBASH3A, TTC33, NKX2-3, GRB10, PRL, UBE3C, PSORS1C1, FLACC1, CALCB, SLC17A3, LPA, KRTAP5-4, ECRG4, SLC17A1, KL, ABHD2, DIP2B, RNF39, OR2B3, ARHGEF26, CENPW, DDAH2, PTPN2, MYPOP, SPATA2L, GRAMD1B, HLA-G, BCL2L11, GRK5, CTLA4, E2F1, H1-5, CETP, ST6GAL1, IKZF3, TMEM273, FERMT1, TFAP2B, POLD3, EMSY, ANXA11, HSPA1L, OSR1, ZC3H4, AGAP5, LMTK2, NME5, KRT8, ELN, IL13, OR14J1, INPP5B, KCTD16, IRF1, HLA-DPB1, MICB, LINGO1, FAM177B, CCDC92, KLK3, FBXO48, AP1M2, GJA1, ZBTB10, OR5V1, ANXA6, TNXB, FSHB, BAG6, SPATA2, MIPOL1, MORF4L1, PBXIP1, ABCG5, TRIM31, KIAA1328, ZNF598, MLLT10, CYRIA, CDC42, TENT5C, LRRC34, NREP, ZNF155, MYH7, TM6SF2, ATXN1, CRADD, ZPR1, NOTCH2, COASY, ZNF229, NEK10, CTNNA3, NOS2, SIPA1L3, EML2, TM4SF4, CDH13, PROX1, HLA-DMB, ANKDD1B, H1-1, RIPK4, SAMM50, TGFA, PRDM7, CHRNA5, SLC2A2, BTN3A2, FANCL, MIA3, SOX6, IRF4, HLA-E, MGST3, RHOU, IL2RA, SP8, DPEP1, TSEN15, TRMO, MYC, ETS2, ABCB10, DDR1, KIF3A, ZNF230, C17orf67, GATAD2B, SH3PXD2A, STARD3, TYR, FCGR2A, MAD1L1, ABCF1, HAS3, MAF, GATA4, NFKBIZ, ACOXL, PPFIA4, SYNPO2L, GDF6, SMC2, LIN28B, PALLD, VGLL2, MSL2, CXADR, APOE, PHOSPHO1, MICA, RBM6, TMEM184C, TACC3, EDNRA, FNDC1, NPC1, LPP, ZNF638, ICA1L, ATG7, RCCD1, CNGA4, MUC5B, ESR1, CHRNA3, H1-3, NRXN3, ANGPTL4, ARNT2, ZNF227, FUT3, TPCN2, ASH1L, GPR149, N4BP2L1, FUT6, RAD51B, MOG, MAT2A, DCC, SIGLEC11, GPX1, PPM1N, OLIG3, KRT5, AKAP12, ZAP70, MFAP4, GSDMC, IL23R, PRRX1, SYNGAP1, C1orf141, GMEB2, ALDH1A2, VARS2, PSMG1, BTN1A1, HNF4G, ATP5F1E, ZC3HC1, DHX35, PSMB9, FADS2, LRBA, TH, COBLL1, IP6K3, MAP2K7, BMP2, MMEL1, SPICE1, HLA-DRB5, REL, GATA6, NOS3, MUC21, GAR1, H3-7, ITPR3, TNFSF12, PNPLA2, FAF1, OPN1SW, DGKB, MYO1H, LRATD2, MCHR2, ZFHX3, HMG20A, CFHR5, KCNU1, BRAP, JAZF1, FANCI, KCNJ5, DCST1, SLC9B1, BUD13, ARPC2, STOML1, MLXIPL, ZEB2, ZZEF1, CITED2, UNC5C, FOXL1, MFGE8, MUC6, DEF8, SCGB3A2, CPVL, CASP8, FHL5, MED13L, RALY, CASP7, COLEC10, MDC1, TNRC6B, GATA3, ERBB2, TRAF3IP2, OR2J3, GBA1, MAP2K6, PRR16, SNX17, HDAC9, CACHD1, IL19, TRAK2, DCLRE1B, H4C1, MLN, BIK, ARFRP1, TMEM119, BTN3A1, RMI2, HLA-DQB1, EFEMP1, APOB, NAT2, PPIP5K2, FBRSL1, CLIC1, OR2J2, DMPK, FAM185A, ADAMTS16, GSDMB, ABCG2, TRIM27, AGER, VEGFA, TTN, WDR12, SENP6, MTARC1, ABCG8, SLC22A1, APOA5, HSF2, NUP153, PARD3B, ERICH4, TRIOBP, GORAB, CDC123, CLEC16A, RORA, IL4R, CCNE1, DAGLB, CPNE4, ANKH, AP4B1, ZPBP2, TCF19, HHEX, TGM3, CTRB2, SLC44A4, EPHA3, PHF1, LY6G5C, C1orf167, KCNJ2, PSCA, TBX5, IL12B, H1-6, RNF186, SALL1, HAND2, DHX36, INS-IGF2, HFE, DXO, BACH2, SMAD7, ELMO1, TOX3, SPATA33, BCL11A, PABPC4, MARCHF8, FAT4, ACTRT3, TRIM10, PSMB8, PMVK, TBX3, MS4A6A, CACNA1H, CHMP2B, CELSR2, ABO, CCHCR1, IL10, FAM241A, RABGAP1, ADAMTS9, HAGH, ATXN2, CCNI2, RANBP6, IL6R, CYP46A1, PKD2L1, KCND3, SLC24A3, GNPDA2, GPN1, SOX5, STAB2, TMTC2, CHST6, PDGFD, GIPR, IGF2BP1, MSMB, ALKAL2, ZNF276, UBE2E2, YIPF2, CLPTM1L, IPO9, CLU, TRIB1, TRPM8, THADA, MACROH2A1, H2AC12, LIF, GOLGA8M, KLF14, POU2AF3, TSHZ3, NT5C1B, ARAP1, VWA7, HNF1B, HNF4A, FBXO46, SRR, BMP7, DEFA5, LRP1, TP53, DNAJC1, ENPEP, STXBP6, ANK1, SLC44A2, WDR46, ASPM, SYNE1, ARHGDIG, RET, FAM13A, PARS2, BCAM, CLPTM1, PPP2R2C, ZFP36L2, HLX, ICE1, SLC22A3, NTN4, COL4A2, FGA, LDLR, AGT, MCCD1, FOXP4, RREB1, ZNF800, EFEMP2, WDR11, SBNO1, ATM, MRAS, SLC45A2, CUTA, ZFHX4, EHBP1, ACSL1, MUC5AC, TCF21, SUGCT, AKAP6, TSC22D2, CCND1, BAG3, ABCA1, FER, SPRY2, SLC4A7, MAP2K5, VARS1, TET2, SLC39A8, OTULINL, GPANK1, RNF144A, SUGP1, GRM4, SCRN3, CBFA2T2, TACC2, CDKAL1, AXL, HLA-DQA2, FKBPL, GGT7, CAND2, ZSCAN12, CPS1, WNT9B, CTRC, TOMM40, JPH2, GRID2IP, TMEM40, C6orf62, NEURL1, RSPO3, MYBPHL, C3, SPC24, TSPAN2, POC5, EMB, NEDD1

Column: 41591_2022_1957_MOESM3_ESM.xlsx-ST7-Supplementary_Table_7_Genes_with_rare_variant_burdens_formed_using_whole-exome_sequencing_in_UK_Biobank; 41591_2022_1957_MOESM3_ESM.xlsx-ST8-Supplementary_Table_8_Total_individual_and_population_DALYs_for_rare_variants_at_least_1_deleterious_variant_vs_0_in_Finland
Caption: similar to the GBD approach, which estimates the disease burden attributable to modifiable risk factors**1**  Supplementary Tables 1−16
Genes (9): MLH1, PKP2, MSH6, LDLR, DSP, BRCA2, MYBPC3, BRCA1, MYH7

Column: 41591_2022_1957_MOESM3_ESM.xlsx-ST9-Supplementary_Table_9_Individual_and_population_DALYs_for_rare_variants_by_disease_at_least_1_deleterious_variant_vs_0_in_Finland
Caption: similar to the GBD approach, which estimates the disease burden attributable to modifiable risk factors**1**  Supplementary Tables 1−16
Genes (12): MYBPC3, BRCA1, MSH6, BRCA2, MLH1, MSH2, GCK, MYH7, LDLR, PKP2, APC, DSP

Column: 41591_2022_1957_MOESM3_ESM.xlsx-ST14-Unnamed_1
Caption: similar to the GBD approach, which estimates the disease burden attributable to modifiable risk factors**1**  Supplementary Tables 1−16
Genes (10): HLA-DQA1, HLA-A, HLA-DRB4, HLA-DRB5, HLA-DQB1, HLA-DPB1, HLA-C, HLA-B, HLA-DRB1, HLA-DRB3
